Paper: PMC3995009
Gene lists read by software from the paper's tables and supplementary files (Rummagene). Names were converted to human gene symbols, whatever the organism studied; row order is not kept.

Column: art0066-0197.pdf-0-Unnamed_0
Genes (6): IL10RA, MEFV, MVK, NLRP3, NOD2, SH3BP2
